Gene lists read by software from the paper's tables and supplementary files (Rummagene). Names were converted to human gene symbols, whatever the organism studied; row order is not kept.

Genes (6): IDO1, TIPARP, AHRR, CYP1B1, S100A4, ARNT
Column: life-13-02122.nxml--Variables
Caption: Differences in gene expression patterns between the two groups are presented in **Table 2**  Here, the qRT-PCR results are displayed as delta-CT expression valuesExpression dataAhRCYP1B1IDO1ARNTTIPARPS100A4AHRR

Paper: PMC10672047
